Source: Rummagene, which extracts columns of genes from supplementary tables. Genes are given as human symbols even where the study used another organism, and not in the table's order.

Genes (19): CD274, CIITA, CXCL10, GATA4, HLA-A, HLA-B, HLA-C, HLA-DMA, HLA-DPA1, HLA-DPB1, HLA-DRA, IL1A, IL6, MAP1LC3B, MAP1LC3C, MYC, PDCD1LG2, RPL13A, STAT1
Column: pone.0316716.s003.docx-3-Target_genes

Genes (6): CIITA, HLA-DMA, HLA-DPA1, HLA-DPB1, HLA-DRA, MAP1LC3C
Column: pone.0316716.s004.xlsx-Fig_4-Values_used_to_build_graphs

Paper: PMC11809862
